Paper: PMC9140312
Gene lists read by software from the paper's tables and supplementary files (Rummagene). Names were converted to human gene symbols, whatever the organism studied; row order is not kept.

Column: pone.0269037.s011.xlsx-LAR_CNTN1_6_HEK293-Gene_names
Caption: S4 Table, **S2 Appendix**  Raw Perseus data LC-MS/MS with Mammalian PTPRD or LAR baits.(XLSX)  Click here for additional data file
Genes (145): CYB5B HSPA5 CBX3 PHF5A MRPL46 AIMP1 EXOSC7 PDLIM7 TRIM28 ELOB NIPSNAP1 AGPS ATP5PF RAB2A BSG DLST PTGES3 SSRP1 DDB1 DLAT BAX EPRS1 PKM NDUFS8 NDUFA12 PHB2 UBQLN1 HSPA8 GRB2 NDUFA7 TRIP6 CISD2 TMED9 PGRMC1 PTPRF CELF1 RUVBL1 STOML2 RBBP7 PHB1 UBQLN2 MRPL49 FLNC UQCRC1 SF3B5 MAD2L1 DCTN2 NDUFV2 IGF2R SSBP1 HNRNPK TFRC PLIN3 DCAF6 RBBP4 RPN1 DYNC1I2 MRNIP ENAH KARS1 NCAPH SDHB MRPS28 WDTC1 TPD52L2 SDHA ITPA HNRNPL RUVBL2 LAMTOR1 HSD17B4 C1QBP PRKD1 CANX CUL5 VAMP3 EEF2 EIF3D EMC8 GEMIN2 SF3A1 ELOC ATOX1 RBX1 PFN2 LMAN2 NDUFS1 SEC13 MTHFD2 TXN FHL3 DDOST MLEC ATP5F1B FHL1 SEC23IP CSDE1 SMC2 CRKL FLNA NDUFV1 SNRNP40 MT-CO2 RNF7 STIP1 EEF1B2 RAB14 LGMN RAB1B SSR4 MIF ATP5PD UBQLN4 SKP1 DCAF8 UBL4A NKIRAS2 SF3A3 SGTA TTC1 GRPEL1 SSR3 HSPA9 EIF3I RHOT2 RAN CLN6 DNAJB6 SPCS3 EIF3H AKAP12 RCN2 TOMM22 HSPA4 VDAC1 EXOSC4 EXOSC2 PCMTD2 SF3B3 TPR FHL2 C19orf25 HCFC1 HM13 CKAP4

Column: pone.0269037.s011.xlsx-PTPRD_CNTN1_6_HEK293-Gene_names
Caption: S4 Table, **S2 Appendix**  Raw Perseus data LC-MS/MS with Mammalian PTPRD or LAR baits.(XLSX)  Click here for additional data file
Genes (219): ETFDH TOMM22 SNRNP40 RPLP1 HM13 SEC23IP SRI TTC1 RPN1 NDUFAF7 RAB14 EMC2 DCP1A PCBP2 PPID DLAT UQCC3 TMED9 UQCRH COPE RAB1B TPD52L2 CSTF2 NDUFA12 CDC20 EIF3D GTF2F1 PRKAR2A NSDHL UBQLN2 RBBP7 GNB2 CANX NUBPL UQCRC1 CHP1 FAM162A MRPS28 RAVER1 UBQLN4 STIP1 PGRMC1 MCCC2 RBX1 SEC13 VAMP3 DCAF6 LAMTOR3 MRPL11 RLIM APMAP HMOX2 EEF1B2 DNAJB11 ELOB PTPRF RAB2A DDOST SEC22B SLC25A4 TSEN34 MRPL37 RPP30 NIPSNAP2 UQCRB BSG FOXK2 GNB1 ATP5PB DCTN2 SSR4 ATP5PD SLC25A6 HSPA4 HSPA9 SYAP1 HSPA8 ELOC GTF2F2 NCAPH SGTA NIT2 SH3GLB1 SGTB PHB1 CELF1 SDF2 LDHA OSGEP POLE3 SNAP29 CNP RUVBL2 DDB1 CACYBP BOD1 PTDSS1 RBBP4 CYB5R3 NDUFS8 ATP5PO SEH1L WDTC1 TMX3 COX5A GATAD2B MLEC WDR83 CUL5 SLC2A1 UBQLN1 RTN4 RNF7 RAN EXOSC7 ACAD9 NDUFAF2 SKP1 EXOSC3 AGPS EIF2S1 SPCS3 ATP5F1D NDUFAF4 MGARP DPY30 MDH2 ATP5PF PDLIM7 VDAC1 SDHA C1QBP HCCS EXOSC2 FHL2 EXOSC4 SDHB FHL1 STUB1 NDUFV2 BUB3 STOML2 RAP1A TOMM70 LAMTOR1 TPI1 MCM4 COA7 GRPEL1 EEF2 MYCBP SLC25A19 PCMTD2 SF3B6 HSD17B7 PHB2 PLIN3 PTPN1 DIRAS1 NDUFS1 MRPL46 SCFD1 NIPSNAP1 PTGES2 NSUN3 HSPA5 KARS1 ENAH NDUFV1 CPOX SLC25A5 EMC8 IMMT HSD17B11 MAD2L1 FHL3 NKIRAS2 TBL3 NDUFA7 ATP5F1A NDUFA2 NDUFS4 BAX DDRGK1 AMZ2 UBL4A MTHFD2 TFRC SMC2 SF3B3 HSD17B4 TMX1 PKM LMAN2 AURKB IGF2R HSP90AA1 EIF3H RPL23 EDC4 DNAJA2 SRP9 EPRS1 PTPRD DYNC1LI1 SSBP1 UBR2 TUBA1C UBE2C CKB RAB7A MIF SDF2L1 RUVBL1 DCAF8 GET3 TRIM28 CDC50A ATP5F1B
